Paper: PMC4239035
Source: Rummagene, which extracts columns of genes from supplementary tables. Genes are given as human symbols even where the study used another organism, and not in the table's order.

Column: pone.0112207.pdf-0-Unnamed_0
Genes (7): IL6 VEGFA MMP24 MMP12 VEGFD MMP2 MMP3
